Gene lists read by software from the paper's tables and supplementary files (Rummagene). Names were converted to human gene symbols, whatever the organism studied; row order is not kept.

Genes (2334): AAR2, AARS1, ABAT, ABCA3, ABCA9, ABCB7, ABCC4, ABCF2, ABHD14B, ABHD2, ABI1, ABL1, ABL2, ABLIM1, ABRAXAS2, ABTB2, ACBD3, ACIN1, ACOT12, ACP1, ACP2, ACSL1, ACSL3, ACTB, ACTMAP, ACTR10, ACVR2A, ADAR, ADCY9, ADD1, ADD2, ADD3, ADIPOR1, ADIPOR2, ADNP2, ADO, ADRM1, AFDN, AFF1, AFF3, AFG2A, AFTPH, AGFG1, AGK, AGO1, AGPAT3, AGPAT5, AHCY, AHCYL2, AHSA1, AIF1L, AIG1, AIMP1, AJUBA, AK2, AKAP1, AKAP12, AKAP6, AKT1S1, AKT2, AKT3, ALDH1A2, ALDH1L2, ALG13, ALG3, ALG8, ALG9, AMD1, AMFR, AMMECR1L, AMOTL1, AMZ2, ANAPC16, ANAPC5, ANAPC7, ANGEL1, ANKHD1, ANKLE2, ANKRD12, ANKRD17, ANKRD27, ANKRD36B, ANKRD46, ANKRD49, ANKRD50, ANKRD52, ANKS1A, ANLN, ANO8, ANP32A, ANTXR1, AP1G1, AP2S1, AP3D1, AP3M2, AP3S2, APBB2, API5, APLP2, APOB, APOBEC3C, APOOL, APP, APPL1, APPL2, ARB2A, ARCN1, ARF4, ARF6, ARG2, ARHGAP5, ARHGDIA, ARHGEF12, ARID5B, ARK2N, ARL2, ARL2BP, ARL4C, ARL5A, ARL5B, ARL8A, ARMC1, ARSB, ARSJ, ARV1, ASAP1, ASB6, ASF1A, ASF1B, ASH1L, ASPM, ATAD1, ATAD2, ATF4, ATF7IP, ATG10, ATG14, ATG2B, ATG5, ATL2, ATMIN, ATN1, ATOSA, ATP11A, ATP13A3, ATP2B1, ATP5F1C, ATP5MC3, ATP5MF, ATP5MJ, ATP6AP1, ATP6AP2, ATP6V0E1, ATP6V1D, ATP6V1E1, ATP6V1F, ATP8B2, ATXN10, ATXN1L, ATXN3, AVL9, AZI2, B3GALNT2, B3GALT4, BACH1, BACH2, BAG4, BAG5, BAMBI, BAP1, BAZ2A, BCAP29, BCAT2, BCCIP, BCL11A, BCOR, BCORL1, BEND3, BEND7, BEX4, BFAR, BIRC5, BIRC6, BLOC1S2, BLOC1S6, BLTP3A, BLTP3B, BLZF1, BMI1, BMP2K, BMPR2, BNIP2, BNIP3, BPNT2, BPTF, BRAF, BRAP, BRD10, BRD4, BRMS1L, BRPF3, BSDC1, BTBD1, BTBD2, BTBD3, BTBD7, BTG1, BTNL8, BUB1, BUB3, BZW1, C10orf88, C11orf58, C15orf61, C17orf75, C18orf21, C18orf54, C19orf12, C19orf47, C1GALT1C1, C1orf115, C2orf68, C4orf46, C5orf15, C5orf24, C6orf120, C6orf89, C8orf33, CAB39, CADM1, CALCOCO2, CALD1, CALM1, CALU, CAMK4, CAMTA2, CAND1, CANT1, CANX, CAPN10, CAPRIN1, CAPZA1, CARD8, CARHSP1, CASP2, CASP8, CASP8AP2, CAV1, CBFB, CBL, CBLL1, CBX3, CBY1, CCAR1, CCDC117, CCDC120, CCDC125, CCDC14, CCDC25, CCDC28A, CCDC59, CCDC6, CCDC82, CCDC88A, CCDC91, CCNB1IP1, CCND1, CCND2, CCND3, CCNF, CCNG1, CCNI, CCNJ, CCNT2, CCNY, CCR5, CCR6, CCT2, CCT3, CCT4, CCT7, CD2AP, CD2BP2, CD302, CD47, CD59, CD74, CD81, CDC23, CDC37, CDC42EP4, CDC42SE2, CDC50A, CDC7, CDCA4, CDCA5, CDCA7, CDK16, CDK2AP1, CDK6, CDK8, CDKN1B, CDKN2AIP, CDON, CDR2, CDS1, CDS2, CELF1, CELF2, CENPN, CENPQ, CENPU, CEP15, CEP192, CEP20, CEP295, CEP41, CEP44, CERK, CERS5, CERS6, CFAP97, CFL2, CGGBP1, CHAMP1, CHCHD3, CHCHD4, CHCHD7, CHD8, CHD9, CHERP, CHKB, CHM, CHRAC1, CHST3, CHSY1, CHTOP, CILK1, CIPC, CISD1, CIT, CITED2, CKAP5, CKLF, CLCN3, CLCN5, CLDN1, CLDND1, CLEC16A, CLINT1, CLIP1, CLOCK, CLSTN1, CLTA, CLTC, CMTM3, CNBP, CNIH1, CNIH4, CNNM1, CNOT1, CNOT11, CNOT4, CNOT6L, CNOT7, CNOT8, CNOT9, CNPY2, CNTN1, CNTNAP2, COA1, COCH, COG8, COL2A1, COL5A1, COLEC12, COMMD8, COPA, COPB2, COPS2, COPS7A, COPS7B, COPS8, COPZ1, COQ9, COX16, COX7A2L, CPEB4, CPNE1, CPNE3, CPSF6, CREB1, CREB3L2, CREB5, CREBBP, CREBL2, CREG1, CREM, CRIPT, CRMP1, CRY1, CS, CSDE1, CSE1L, CSGALNACT2, CSNK1A1, CSNK1D, CSNK1E, CSNK1G3, CSNK2A1, CSNK2A2, CSPG5, CSTB, CSTF1, CSTF2T, CTCF, CTDSP1, CTDSP2, CTNNA1, CTNND1, CUL2, CUL4B, CUX1, CXADR, CYB5B, CYB5R1, CYB5R3, CYFIP2, CYP20A1, CYREN, CYSRT1, CYTH3, CZIB, DAG1, DAGLB, DAP3, DAXX, DAZAP2, DBT, DCAF11, DCAF5, DCP1A, DCTD, DCTN4, DCTN5, DCUN1D1, DCUN1D4, DDIAS, DDT, DDX17, DDX18, DDX21, DDX3X, DDX5, DDX50, DDX6, DECR2, DEDD, DENND11, DENND4C, DENND6A, DERL1, DESI2, DGAT1, DGKE, DHX15, DIAPH1, DICER1, DIP2B, DIPK2A, DIS3, DKC1, DLAT, DLC1, DLD, DLST, DMAC2L, DMKN, DMPK, DMXL1, DNAJB1, DNAJB6, DNAJB9, DNAJC18, DNAJC5, DNASE1L1, DNMBP, DNPEP, DOCK9, DPAGT1, DPM2, DPY19L1, DPYSL5, DSE, DSG2, DST, DSTN, DTNA, DUSP16, DYNC1H1, DYNLT1, DYNLT3, DYRK1A, DYRK1B, DYRK2, DYRK4, DZIP1, E2F5, E2F7, EAF1, ECHDC1, EDARADD, EDEM3, EDRF1, EEF1A2, EEF2, EFCAB8, EFNA5, EFNB1, EFNB2, EGFR, EGLN1, EHBP1, EI24, EIF1AX, EIF2A, EIF2S1, EIF2S2, EIF2S3, EIF3A, EIF3D, EIF3H, EIF3L, EIF4A3, EIF4EBP2, EIF4G2, EIF5, ELAVL1, ELF1, ELK4, ELL2, ELMOD2, ELOVL4, ELOVL5, ELOVL6, EMC4, EMD, EML1, EML4, EMP2, ENAH, ENTPD7, ENTREP3, ENY2, EP300, EPB41L3, EPC1, EPHB4, EPM2AIP1, EPRS1, ERBB4, ERC1, ERFE, ERG28, ERGIC1, ERI2, ERLIN1, ERLIN2, ESCO1, ESD, ETF1, ETFRF1, ETNK1, ETNK2, ETV3, ETV5, EVL, EXD2, EXO1, EXOC2, EXOC4, EXOC6, EXOC7, EXOSC6, EXPH5, EXTL3, EYA3, EYA4, EZR, F11R, F8A2, FAABTP, FAHD1, FAM117B, FAM120A, FAM120AOS, FAM135A, FAM13B, FAM168B, FAM171A1, FAM171B, FAM199X, FAM217B, FAM241A, FAM3C, FAM53B, FAM53C, FAM78A, FANCD2, FARP2, FARSA, FASN, FASTK, FASTKD2, FASTKD3, FAT1, FAT3, FBRS, FBXL14, FBXL19, FBXL3, FBXL5, FBXO21, FBXO33, FBXO41, FBXO45, FBXO46, FBXO5, FBXO7, FBXW2, FERRY3, FGF9, FGFR2, FHIP2A, FHIP2B, FHL1, FIS1, FKBP1A, FKBP4, FKBP8, FLYWCH1, FMN2, FMR1, FNBP1, FNIP1, FNIP2, FNTA, FOXA1, FOXD1, FOXK1, FOXK2, FOXO1, FOXP1, FOXRED2, FPGT, FRMD6, FRS2, FRYL, FSCN1, FSTL1, FUNDC1, FXYD6, FYN, FYRD1, FYTTD1, FZD3, FZD7, G2E3, G3BP2, G6PC3, G6PD, GABARAPL2, GABPA, GAK, GALNT13, GALNT18, GALNT2, GALNT7, GAPDH, GART, GAS1, GATA6, GBF1, GCC1, GCLC, GCSH, GDAP1, GDE1, GDF11, GDI2, GEMIN8, GEN1, GFER, GFM2, GGA2, GGCT, GGPS1, GID4, GIGYF2, GINM1, GINS1, GINS3, GINS4, GIPC1, GK5, GLB1, GLCE, GLG1, GLI3, GLO1, GLRX5, GLUL, GM2A, GMFB, GNA13, GNB2, GNB4, GNL3L, GNPDA1, GNPDA2, GNPNAT1, GNPTAB, GNS, GOLGA3, GOLGA7, GOLGA8B, GOLM1, GOLPH3L, GOLT1B, GON4L, GORASP2, GOT2, GPATCH11, GPATCH2, GPATCH4, GPD2, GPM6B, GPR137, GPR137B, GPR83, GPRC5B, GPS1, GPT2, GRB10, GRB2, GREB1L, GRPEL1, GRSF1, GSE1, GSK3A, GSKIP, GSPT1, GTF2A1, GTF3C3, GTF3C4, GTF3C5, GTPBP4, GUF1, GYS1, GZF1, H1-0, H1-10, H2AC25, H2AZ2, H3-3B, HACD2, HAPSTR1, HARS1, HDAC4, HDGF, HDIP1, HEATR1, HEBP2, HECA, HEG1, HELLS, HELZ, HES4, HEY1, HEY2, HHEX, HIF1AN, HIPK2, HIPK3, HJURP, HK1, HLA-DQA1, HLA-DRB1, HLCS, HLTF, HMGA1, HMGA2, HMGB1, HMGB2, HMGB3, HMGXB4, HMMR, HNRNPA0, HNRNPA1, HNRNPA2B1, HNRNPA3, HNRNPAB, HNRNPC, HNRNPD, HNRNPF, HNRNPL, HNRNPLL, HNRNPU, HOXA1, HOXA10, HOXA3, HOXC4, HOXC8, HOXC9, HOXD13, HP1BP3, HS6ST2, HSBP1, HSD17B10, HSD17B4, HSF2, HSP90AA1, HSP90AB1, HSPA13, HSPA14, HSPA1B, HSPA4, HSPA4L, HSPA9, HSPBAP1, HTATIP2, HUWE1, IARS1, ICMT, ID2, IDI1, IFNAR1, IFNGR2, IFRD1, IFRD2, IGF2BP1, IGF2BP2, IGF2BP3, IGFBP5, IL10RB, IL13RA1, IL18R1, ILRUN, INA, ING3, ING5, INIP, INO80D, INSIG1, INSR, INTS11, INTS12, INTS3, INTS7, IP6K1, IPO7, IPO9, IQCB1, IQGAP3, IRAK1, IRF2BP2, IRGQ, IRS2, IRS4, ISG20L2, ISYNA1, ITPK1, ITPRIPL2, IVNS1ABP, JADE3, JAM3, JAZF1, JCAD, JMJD1C, JMJD6, JMJD8, JOSD1, JPH1, JPT1, JRK, KARS1, KAT6A, KAT6B, KATNAL1, KBTBD2, KBTBD6, KBTBD8, KCMF1, KCNIP1, KCTD10, KCTD12, KCTD2, KCTD20, KDELR1, KDM2A, KDM2B, KDM3B, KDM5B, KDM5C, KHDC4, KHNYN, KHSRP, KIAA0040, KIAA1191, KIAA2013, KICS2, KIF11, KIF1A, KIF20B, KIF24, KIF26A, KIF3A, KIF3B, KIF5B, KIR2DL4, KIT, KITLG, KLF11, KLF12, KLF13, KLF3, KLF9, KLHDC3, KLHL12, KLHL15, KLHL18, KLHL24, KLHL8, KMT2C, KMT2E, KMT5B, KNSTRN, KPNA1, KPNA2, KPNA3, KPNB1, KREMEN1, KRI1, KRR1, KRTAP2-2, LAMP2, LANCL1, LAPTM4B, LARP1, LARP4, LARP4B, LARP7, LARS1, LBR, LCLAT1, LCOR, LCORL, LDAH, LDHA, LDLRAD3, LDOC1, LEMD2, LEPROTL1, LETM1, LETMD1, LGALS3BP, LGALS8, LGR5, LHFPL6, LIFR, LIN28B, LIN7C, LIPA, LIX1L, LMF2, LMLN, LMNB2, LONRF1, LONRF2, LPCAT3, LPGAT1, LRBA, LRIF1, LRIG1, LRPPRC, LRR1, LRRC1, LRRC41, LRRC58, LTA4H, LTAP1, LTB4R, LUC7L2, LYAR, LYPD1, LYRM7, LYSMD3, LZTS2, MAGEF1, MAK16, MAL2, MAML1, MAN1A1, MANBAL, MAP1B, MAP3K3, MAP3K4, MAP4, MAPK1, MAPK1IP1L, MAPK3, MAPKAP1, MAPKAPK2, MAPRE2, MARCKS, MARF1, MARK2, MARK3, MASTL, MAT2A, MAT2B, MBD3, MBD6, MBNL3, MBOAT2, MBTPS2, MCC, MCFD2, MCM10, MCM4, MCM7, MCM8, MCU, MDFIC, MDH2, MDM2, MDM4, ME2, MEAF6, MECOM, MECP2, MED13L, MED14, MED21, MED28, MEF2D, MELK, MEMO1, MEN1, MET, METAP1, METTL25, METTL2B, METTL8, MFAP3, MFAP3L, MFF, MFN2, MFSD12, MGAT2, MGAT4A, MGAT4B, MGME1, MGST1, MIB1, MICAL2, MICALL1, MID1, MID1IP1, MIDEAS, MIEF1, MIER3, MIF, MIMS2, MINDY3, MINPP1, MITD1, MKI67, MKKS, MKLN1, MKNK2, MKRN1, MLF2, MLH3, MLLT1, MMAB, MMACHC, MMGT1, MMS19, MMS22L, MOB1A, MOB1B, MOB4, MOCS3, MORC3, MORC4, MORF4L1, MORF4L2, MPHOSPH9, MPI, MPLKIP, MPV17, MRPL17, MRPL18, MRPL19, MRPL22, MRPL24, MRPL3, MRPL30, MRPL35, MRPL42, MRPL47, MRPL49, MRPL50, MRPS14, MRPS25, MRPS27, MRPS31, MRPS33, MRPS7, MRTFA, MRTFB, MSANTD4, MSH3, MSL3, MSMO1, MSRB1, MTDH, MTF1, MTFR1, MTHFD2, MTMR1, MTMR2, MTMR6, MTNAP1, MTPN, MTR, MTUS1, MTX2, MTX3, MUC16, MYBBP1A, MYBL1, MYBL2, MYH9, MYO5B, NAA10, NAA50, NAB1, NACA, NAGA, NALF2, NAP1L1, NAPB, NAPG, NASP, NBPF14, NBPF15, NCAM1, NCAPG, NCBP2, NCF1, NCKIPSD, NCOA1, NCOA2, NCOA3, NCOA4, NCOA6, NCOA7, NCOR2, NCR2, NDFIP1, NDRG3, NDRG4, NDUFA12, NDUFA6, NDUFA8, NDUFAF3, NDUFB4, NDUFB9, NDUFS1, NDUFV1, NDUFV3, NEBL, NEDD8, NEK4, NEK7, NELFCD, NEMP1, NEMP2, NET1, NETO2, NEU3, NFAT5, NFATC3, NFE2L2, NFS1, NFYC, NGRN, NHEJ1, NHERF1, NHS, NIF3L1, NIPA1, NKRF, NLGN1, NLGN3, NOAZFP, NOC2L, NOL11, NOL9, NOLC1, NOM1, NONO, NOP2, NOP56, NOTCH2, NPAT, NPC1, NPTX1, NR1H2, NR2C2, NR3C1, NRDE2, NRF1, NRIP1, NRP1, NRSN2, NSD2, NSD3, NSF, NSL1, NSMCE2, NSMF, NT5C3A, NT5DC1, NTPCR, NUAK1, NUBP1, NUCKS1, NUCLEOLIN, NUDT12, NUDT21, NUDT3, NUDT4, NUDT5, NUF2, NUFIP1, NUMBL, NUP210, NUP37, NUP50, NUP58, NUP88, NUP98, NUS1, NUTF2, NUTM2D, OAT, OBI1, OCRL, ODR4, OGA, OGFOD1, OGFRL1, ONECUT2, OPA3, OPN3, OR10C1, ORC2, ORC4, ORC6, ORMDL2, OSBPL1A, OSBPL8, OSGIN2, OSTM1, OXA1L, OXCT2, PA2G4, PABIR2, PABPC1, PABPC3, PABPN1, PACSIN2, PAG1, PAICS, PAIP2, PAIP2B, PALM2AKAP2, PALS1, PANK3, PANX1, PAPOLA, PAQR3, PAQR4, PARD3, PARN, PARP1, PARP2, PAXBP1, PAXIP1, PBK, PBX3, PCBD1, PCBP1, PCBP2, PCDH19, PCDH7, PCDHGA1, PCED1A, PCGF3, PCGF5, PCLO, PCNA, PCNX1, PCSK5, PDAP1, PDCD2, PDE10A, PDE6D, PDHA1, PDIA6, PDK3, PDLIM5, PDP1, PDSS1, PDXDC1, PDZD11, PEA15, PEF1, PELI1, PEX19, PEX5, PFDN1, PFN2, PGAM1, PGAP4, PGGT1B, PGRMC1, PGRMC2, PHACTR2, PHB2, PHF12, PHF14, PHF3, PHF6, PHF8, PHGDH, PI4K2A, PIAS2, PIERCE2, PIGT, PIGY, PIK3C3, PIKFYVE, PIM1, PIP4K2A, PIP4K2C, PIP5K1A, PITPNB, PITRM1, PITX1, PKD1, PKIA, PKIG, PKP4, PLA2G12A, PLAG1, PLAGL2, PLEKHA8, PLEKHB2, PLEKHF2, PLIN3, PLK4, PLOD2, PLPBP, PLS3, PM20D2, PMAIP1, PMF1, PMM2, PMPCB, PNMA1, PNMA2, PNO1, PNPLA8, PNPO, PNRC1, POC1B, PODXL, POGK, POGLUT3, POLE, POLG, POLQ, POLR1A, POLR2C, POLR2D, POLR2G, POLR3F, POLR3G, POLR3H, POMGNT1, POT1, PPARA, PPAT, PPDPF, PPFIA1, PPIA, PPIF, PPM1A, PPM1B, PPM1E, PPM1G, PPP1CB, PPP1CC, PPP1R12A, PPP1R13B, PPP1R14C, PPP1R15B, PPP1R2, PPP1R9B, PPP2CA, PPP2R1B, PPP2R2A, PPP2R5C, PPP2R5E, PPP3R1, PPP4R2, PPTC7, PRC1, PREPL, PRICKLE2, PRKAB1, PRKACB, PRKAR1A, PRKAR2A, PRKAR2B, PRKCA, PRKCI, PRKD3, PRKRA, PRMT5, PRMT6, PROSER1, PRPF39, PRPS1, PRR11, PRR14L, PRRC2B, PRRC2C, PRXL2B, PSAT1, PSD3, PSEN1, PSMA2, PSMA6, PSMB1, PSMB7, PSMC2, PSMD10, PSMD12, PSMD7, PSMF1, PSMG2, PTAR1, PTBP3, PTCD1, PTCD3, PTCH1, PTGES3, PTP4A1, PTPN1, PTPN13, PTPN18, PTPRG, PTPRS, PUM1, PUM2, PURA, PURB, PUS7, PXN, PYGO2, QKI, QRICH1, QSER1, QSOX2, R3HDM2, RAB10, RAB12, RAB14, RAB18, RAB1A, RAB21, RAB22A, RAB29, RAB2A, RAB3IP, RAB5B, RAB5IF, RAB9A, RABGEF1, RAC1, RACK1, RAD21, RAD50, RALBP1, RANBP3, RANGAP1, RAP1A, RAPGEF1, RAPH1, RARA, RASEF, RASSF8, RAVER1, RB1CC1, RBBP4, RBBP5, RBBP7, RBBP8, RBBP9, RBFOX2, RBM10, RBM12B, RBM14, RBM15B, RBM22, RBM23, RBM25, RBM27, RBM3, RBM39, RBM4, RBMS1, RBMX, RBMX2, RBPJ, RBSN, RBX1, RC3H1, RC3H2, RCOR1, RDH11, RDX, REEP5, RELL1, RERE, RESF1, REV1, REXO2, RFC1, RFC5, RFFL, RFK, RFWD3, RFX5, RGMA, RGMB, RGP1, RGS5, RHEB, RHNO1, RHOA, RHOQ, RHOU, RIC8A, RIF1, RIMKLB, RIOX1, RIPOR1, RLIG1, RLIM, RMI2, RMND5A, RMP64, RND3, RNF114, RNF123, RNF128, RNF130, RNF138, RNF139, RNF141, RNF166, RNF169, RNF170, RNF185, RNF19A, RNF2, RNF214, RNF217, RNF24, RNF26, RNF4, RNF6, RNF8, RNMT, RNPS1, RO60, RPF1, RPF2, RPL15, RPL17, RPL18, RPL21, RPL22, RPL27A, RPL28, RPL30, RPL31, RPL35A, RPL4, RPL7L1, RPRD1A, RPRD1B, RPRD2, RPS14, RPS16, RPS24, RPS4X, RPUSD3, RRAGA, RRM2, RRM2B, RRP15, RRP1B, RRP7A, RSL1D1, RTF1, RTL8A, RTN3, RTN4, RUVBL1, RYBP, SACS, SALL1, SALL2, SAMD4B, SAMTOR, SAP130, SAP30, SAP30L, SAR1A, SARS2, SASS6, SAT1, SATB1, SATB2, SAV1, SAXO6, SAYSD1, SBNO1, SC5D, SCAF4, SCAF8, SCAMP3, SCD, SCFD1, SCFD2, SCHIP1, SCLT1, SCML1, SCML2, SCOC, SCRN3, SCYL3, SDF4, SDHC, SDHD, SEC16A, SEC22B, SEC22C, SEC23B, SEC24B, SEC24C, SEC31A, SEC61A2, SEC62, SECISBP2, SEH1L, SEL1L, SEMA6A, SERF1B, SERINC1, SERP1, SERPINC1, SERPINH1, SESTD1, SETD1A, SETD2, SETD7, SETX, SF3A1, SF3B3, SFXN1, SGCE, SGO1, SGO2, SGPL1, SH3BGRL, SH3BGRL2, SH3BP5, SHANK3, SHISA5, SHLD2, SHMT2, SHOC2, SHROOM3, SIDT2, SIMC1, SIRT1, SIRT2, SIX4, SKA1, SLAIN2, SLC12A2, SLC12A8, SLC15A4, SLC16A10, SLC16A9, SLC1A4, SLC1A5, SLC20A1, SLC23A2, SLC25A1, SLC25A17, SLC25A22, SLC25A23, SLC25A24, SLC27A5, SLC29A1, SLC29A3, SLC2A12, SLC2A4RG, SLC30A9, SLC35B4, SLC35E1, SLC35F1, SLC35G1, SLC37A3, SLC38A1, SLC38A2, SLC38A7, SLC39A10, SLC39A14, SLC39A8, SLC39A9, SLC41A1, SLC41A2, SLC41A3, SLC49A4, SLC5A3, SLC61A1, SLC6A15, SLC7A1, SLC7A2, SLC7A5, SLC7A6, SLC7A8, SLC9B2, SLIT2, SLU7, SMAD1, SMAD2, SMAD3, SMAD4, SMAD5, SMAD7, SMAD9, SMAP1, SMARCA5, SMARCAD1, SMARCD1, SMC1A, SMC6, SMCO4, SMG5, SMIM7, SMIM8, SMOC1, SMOC2, SMURF2, SNAP23, SNAP29, SNAP91, SNAPC4, SNAPC5, SND1, SNRPB, SNRPD3, SNTB1, SNTB2, SNU13, SNX12, SNX16, SNX19, SOBP, SOCS4, SOD1, SOD2, SOHLH2, SON, SORCS1, SORD, SORT1, SP1, SP2, SP3, SP4, SPAG7, SPART, SPATS2, SPCS1, SPIN4, SPRED2, SPRING1, SPRTN, SPRY2, SPRYD7, SPTBN1, SPTY2D1, SQLE, SRCAP, SREBF2, SRGAP2, SRP72, SRPK1, SRPK2, SRPRB, SRRM2, SRSF10, SRSF2, SRSF3, SRSF6, SRSF7, SRSF8, SRSF9, SS18, SSB, SSBP1, SSR3, SSR4, ST7, STAG1, STAG2, STAM, STAM2, STAMBP, STARD3NL, STARD4, STAT3, STC2, STEEP1, STK17B, STK24, STK35, STK38L, STK4, STMN3, STPG4, STRAP, STRBP, STT3A, STX16, STX6, STYX, SUGP2, SULT1A4, SUMO1, SUMO2, SUMO3, SUOX, SUPT16H, SUPT20H, SUPT3H, SUPT6H, SURF4, SUV39H1, SWT1, SYF2, SYNGR2, SYNJ2BP, SYPL1, SYS1, SYT11, SYT14, SYT9, TAB1, TAB2, TAB3, TACC1, TADA1, TAF2, TAF3, TAF4B, TAF5L, TAF7, TAGLN2, TANC2, TANK, TASOR2, TBC1D12, TBC1D16, TBC1D22A, TBC1D24, TBC1D28, TBC1D3C, TBC1D4, TBC1D9, TBC1D9B, TBCCD1, TBCD, TBCE, TBL1X, TBL1XR1, TBX18, TCEA1, TCERG1, TCF12, TCF20, TCF3, TCP11L1, TEAD1, TENT4B, TENT5A, TET1, TET2, TET3, TEX15, TEX261, TFAP4, TFDP1, TFDP2, TFIP11, TFPI, TFRC, TGFBR1, TGOLN2, TGS1, THAP10, THAP11, THOC7, THRB, THUMPD2, THUMPD3, TIAM1, TICAM2, TIGD7, TIMCC, TIMM8A, TIMP3, TK1, TKT, TLE5, TLK1, TLX1, TM2D2, TM9SF1, TMBIM6, TMCC1, TMED10, TMED4, TMED8, TMEM106A, TMEM106B, TMEM108, TMEM109, TMEM123, TMEM126B, TMEM129, TMEM132D, TMEM135, TMEM138, TMEM165, TMEM167B, TMEM170A, TMEM184C, TMEM191B, TMEM192, TMEM209, TMEM242, TMEM248, TMEM259, TMEM33, TMEM41A, TMEM41B, TMEM50B, TMEM63A, TMEM64, TMEM65, TMEM80, TMEM81, TMF1, TMTC3, TMX1, TMX4, TNFRSF10D, TNKS2, TNPO1, TNPO2, TNPO3, TNRC6A, TNRC6B, TOB1, TOB2, TOMM20, TOMM22, TOMM6, TOMM70, TOP1, TOP2A, TOP2B, TOPBP1, TOR1AIP2, TOX4, TP53INP1, TPBG, TPD52, TPGS2, TPI1, TPM3, TPP1, TPR, TPT1, TRA2B, TRAF3, TRAF3IP2, TRAK2, TRAM1, TRAP1, TRAPPC2, TRAPPC4, TRAPPC9, TRIAP1, TRIM2, TRIM28, TRIM31, TRIM4, TRIM44, TRIM59, TRIM8, TRIOBP, TRIR, TRIT1, TRUB1, TSC1, TSC22D1, TSC22D3, TSG101, TSHZ3, TSN, TSPAN12, TSPAN31, TSPAN6, TSPYL1, TSR2, TTC3, TTC31, TTC9C, TTL, TTLL5, TTPAL, TUB, TUBA1C, TUBB6, TUG1, TULP4, TWIST1, TXLNG, TXN2, TXNDC11, TXNDC12, TYMS, U2AF1, U2AF2, UBA6, UBALD1, UBAP1, UBAP2L, UBC, UBE2B, UBE2D3, UBE2E1, UBE2E2, UBE2G2, UBE2K, UBE2L3, UBE2N, UBE2Z, UBE3C, UBE3D, UBE4A, UBFD1, UBL3, UBL4A, UBLCP1, UBP1, UBQLN1, UBR7, UBTD2, UBXN2B, UBXN4, UBXN6, UBXN7, UBXN8, UCHL1, UFL1, UGDH, UNK, UQCR11, UQCRFS1, URB2, USB1, USF1, USF3, USO1, USP10, USP12, USP14, USP28, USP31, USP36, USP37, USP46, USP6NL, USP7, UTP11, UTP4, VAMP4, VAPA, VAV2, VBP1, VCAN, VCPIP1, VDAC1, VEGFA, VGLL4, VHL, VIM, VKORC1, VKORC1L1, VN1R1, VPS26A, VPS26B, VPS26C, VPS29, VPS35, VPS36, VPS54, VTA1, VTI1A, VTI1B, WAC, WARS1, WASF1, WASF2, WASF3, WASL, WBP11, WBP2, WBP2NL, WDFY1, WDFY3, WDR12, WDR26, WDR33, WDR36, WDR43, WDR45B, WDR77, WDR81, WDR82, WDR89, WDSUB1, WEE1, WIZ, WNK1, WSB2, WWTR1, XBP1, XIAP, XPNPEP3, XPO1, XPO4, XPO5, XPO6, XPO7, XPOT, XRCC3, XRCC5, XTBD1, YAF2, YAP1, YBX1, YES1, YIPF5, YLPM1, YME1L1, YOD1, YPEL2, YTHDF3, YWHAB, YWHAH, YWHAQ, YWHAZ, YY1, YY1AP1, ZBED4, ZBTB10, ZBTB11, ZBTB18, ZBTB21, ZBTB26, ZBTB34, ZBTB41, ZBTB43, ZBTB44, ZBTB6, ZC3H13, ZC3H4, ZC3HAV1, ZCCHC14, ZCCHC2, ZCCHC3, ZDBF2, ZDHHC13, ZDHHC16, ZDHHC17, ZDHHC18, ZDHHC2, ZDHHC20, ZDHHC3, ZDHHC5, ZDHHC9, ZEB2, ZER1, ZFAND1, ZFAND4, ZFAND5, ZFAND6, ZFHX3, ZFHX4, ZFP1, ZFP28, ZFP36L1, ZFP36L2, ZFP37, ZFX, ZFYVE21, ZIC5, ZMIZ1, ZMYM4, ZMYM6, ZMYND11, ZNF10, ZNF107, ZNF12, ZNF121, ZNF17, ZNF200, ZNF202, ZNF213, ZNF229, ZNF236, ZNF24, ZNF274, ZNF275, ZNF28, ZNF280B, ZNF281, ZNF286A, ZNF292, ZNF300, ZNF33A, ZNF33B, ZNF384, ZNF398, ZNF410, ZNF428, ZNF433, ZNF445, ZNF446, ZNF45, ZNF451, ZNF460, ZNF468, ZNF483, ZNF490, ZNF503, ZNF510, ZNF518A, ZNF518B, ZNF519, ZNF530, ZNF549, ZNF551, ZNF564, ZNF569, ZNF573, ZNF577, ZNF581, ZNF584, ZNF589, ZNF605, ZNF606, ZNF608, ZNF614, ZNF621, ZNF669, ZNF675, ZNF677, ZNF678, ZNF695, ZNF7, ZNF703, ZNF711, ZNF724, ZNF770, ZNF772, ZNF780A, ZNF780B, ZNF783, ZNF792, ZNF805, ZNF816, ZNF829, ZNF83, ZNF91, ZSWIM6, ZYX, ZZZ3
Column: ADVS-6-1900295-s003.xlsx-CLIP_binding-Gene_symbol
Caption: Supplementary  Click here for additional data file

Paper: PMC6685478
